Gene lists read by software from the paper's tables and supplementary files (Rummagene). Names were converted to human gene symbols, whatever the organism studied; row order is not kept.

Genes (23): CALCA CCL1 CCL17 CCL5 CXCL10 CXCL11 CXCL9 ICAM1 IFNG IL10 IL13 IL17A IL1RN IL2 IL27 IL3 IL4 IL5 IL6 IL7 TIMP1 TNF TREM1
Column: ijms-24-13858.nxml--Protein
Caption: increased 14 days after the induction of endometriotic lesions when compared to baseline conditions (**Table 1**)  Expression of different factors in the peritoneal fluid before (d0) and 14 days (d14) after induction of endometriotic lesions, as assessed by a proteome profiler mouse cytokine array. Data are presented as mean pixel density ± SEM (n = 4) of two technical replicates and as ratio d14/d0 in %. * p < 0.05 vs. d0BLC (CXCL13)IL-23TIMP-1IL-1bIL-5MCP-5IL-16IL-12p70I-309IL-17IP-10IL-4IL-3IFN-gammaICAM-1G-CSFIL-1aIL-10IL-7MIP-1aTARCJEIL-6M-CSFEotaxinTREM-1RANTESMIP-2MIGSDF-1IL-27MIP-1bIL-13GM-CSFI-TACTNF-aKCIL-1raC5/C5aIL-2

Paper: PMC10531296
